Paper: PMC7940474
Gene lists read by software from the paper's tables and supplementary files (Rummagene). Names were converted to human gene symbols, whatever the organism studied; row order is not kept.

Column: 41598_2021_84082_MOESM1_ESM.xlsx-NT_vs_DINA_PC_FC_1_2-Unnamed_0
Caption: including CDK1 and CDK2, to the selective CDK4/6 inhibitors, palbociclib and LEE011 (Supplementary Fig. **S1**)  Supplementary Table S1
Genes (140): STS, HSPB8, ORMDL2, MSRB2, ZDHHC15, C1S, STAG3, CREM, EHD3, MIF, PDE6H, PDK1, GPR137B, GUCA1C, MRPL17, ATP1B1, KRABD1, COX16, ATM, ERAP2, MICAL2, PLPPR4, LNP1, IL32, RBFA, TUBB2B, BAALC, TCEA2, EXD3, IKZF2, XIRP2, USB1, ZNF341, HMGB2, WDR13, PHKB, BOC, MAP3K7CL, MFAP3L, RTP1, CCDC15, AANAT, SLC1A7, FCGR2A, LGALS3, BCCIP, PYCR3, MLLT11, TAC4, BCAS4, ALDH7A1, SLC25A11, PRKCH, BAD, CLDN11, RIOX1, ZBTB49, SLC7A5, TLCD1, NEIL2, ZNF695, WDR5B, ZFAT, ZFYVE26, RGS7BP, IKZF5, KCNF1, MSTO1, APEX1, GABPA, COMMD3, HTRA1, METTL1, IER3, TMEM141, ZSCAN25, ACSL1, SYMPK, RHBDD2, POLR2E, SFI1, TEAD2, HILPDA, H2BC15, SNX5, TUBB2A, VARS1, CSNK1G1, TMEM120A, SHC1, MRPL39, MYC, RAB26, RTKN, ARHGAP26, ALG10B, CYLD, TLN2, NAXE, TKT, JMJD4, RBM14, DGAT1, DTX3L, EML2, LPCAT3, MLF1, BAX, CCDC181, ATP5F1D, APH1A, HPCA, PRELID2, GNB3, ATXN10, CASP9, KRT80, ATF7IP2, SCAF1, RMI2, RAB24, WDR76, HPS3, RRAGC, CYP2W1, RASSF2, VARS2, NIPSNAP1, DPYSL2, CFAP20DC, ACCS, TNC, SLC9A7, NDUFAF3, SNAI1, ANXA2, IQCK, B9D1, OSBPL5, MARK4
